Source: Rummagene, which extracts columns of genes from supplementary tables. Genes are given as human symbols even where the study used another organism, and not in the table's order.

Genes (857): ABCB4 ABCC2 ABHD3 ABI3 ACAN ACKR1 ACSBG1 ACSL6 ACY3 ADAM19 ADAM23 ADAMDEC1 ADAMTS2 ADCY1 ADCY2 ADGRB1 ADGRB2 ADM2 ADPRHL1 ADTRP AFAP1L2 AGPAT4 AHNAK2 AIF1 AK4 ALDH1L1 ALG1L2 AMER2 AMIGO2 AMN AMPH AMZ1 ANG ANGPTL4 ANGPTL7 ANKRD22 ANKRD30B ANKRD33B ANKRD34A ANKRD65 ANO4 ANO9 ANPEP AP1S3 APBB1IP APOBR APOL1 APOL3 APOL4 APOL6 AQP3 AQP4 ARC ARFGEF1 ARHGAP30 ARHGAP9 ARHGDIG ARMC9 ARX ASIP ATAD3C ATCAY ATP1A2 ATP1A3 ATP1B2 ATP4B ATP6V0A4 ATP6V0D2 ATP8B1 ATP8B3 AZGP1 B2M BAALC BAG2 BASP1 BATF BATF3 BCAT1 BCHE BCL11A BCL3 BEX5 BICDL1 BIN2 BIRC3 BLNK BMP7 BMPR1B BTN3A3 C16orf54 C1QA C1QB C1QC C1QTNF12 C1R C1S C1orf116 C4A C4B CA12 CA2 CA8 CABCOCO1 CABP4 CABP7 CACNA2D4 CADM1 CALHM2 CALHM6 CAMK1D CAMK4 CAMSAP3 CARD11 CASP1 CATSPERD CAVIN3 CCDC184 CCDC188 CCDC68 CCL24 CCL26 CCL3 CCL3L1 CCL4 CCL4L2 CCL5 CCN5 CCNO CCR2 CCR5 CCR7 CD109 CD163L1 CD180 CD2 CD209 CD247 CD27 CD28 CD300A CD300LF CD38 CD3D CD3E CD3G CD48 CD5 CD52 CD53 CD5L CD6 CD7 CD70 CD74 CD82 CD84 CD86 CD8A CD8B CD96 CDC25B CDH2 CDH24 CDK15 CDO1 CEACAM21 CELF2 CELF5 CEND1 CERKL CFAP61 CFB CFI CGAS CGN CHAC1 CHADL CHGA CHI3L2 CHL1 CHN1 CHN2 CIITA CLCNKA CLDN3 CLEC11A CLEC7A CLIC2 CLXN CMTM5 CNTF CNTN3 COBL COBLL1 COL12A1 COL22A1 COL4A1 COL4A2 COL9A3 COLGALT2 CORO1A CORO6 COX6A2 COX7A1 COXFA4L2 CPA2 CPE CPED1 CPNE5 CPS1 CPT1C CRABP2 CRYM CSF2RA CSF2RB CSRP2 CST7 CTF1 CTSW CXCL10 CXCL11 CXCL13 CXCL9 CXCR3 CXCR6 CYP27C1 CYP39A1 CYRIB CYSLTR2 CYTIP DCAF12L1 DCSTAMP DCT DDAH1 DENND3 DERL3 DKK3 DLL4 DMRT2 DNALI1 DOCK10 DOCK4 DOK2 DOK6 DOK7 DPP6 DUOX1 DUSP15 EBF3 EBI3 ECEL1 ECM1 EDIL3 EDNRB EEF1A2 EFS EGFLAM EGR2 EGR3 ELOVL4 EMB ENO3 ENOX1 ENPP2 EOMES EPHA8 EPHB2 EPSTI1 ERAP2 ERVFRD-1 ERVMER34-1 ESR1 ETV7 EVI2A EVI2B F12 F5 FABP3 FABP5 FAIM2 FAM163A FAM171B FAM24B FAM43B FASLG FBP2 FBXO17 FBXO40 FCGR1A FCGR3A FDCSP FFAR3 FGD2 FIBCD1 FKBP11 FLI1 FMO3 FN1 FNDC1 FOXD1 FRZB FSCN2 FXYD1 FZD7 GABBR2 GABRA5 GABRB3 GABRP GADD45G GALNT17 GALNT18 GALNTL6 GATA4 GBP1 GBP2 GBP3 GBP4 GBP5 GBX2 GCH1 GCNA GDF11 GEM GFRA1 GFRA2 GFRA3 GGT1 GIMAP4 GIMAP6 GIMAP7 GIPC3 GJA5 GJC3 GMFG GNGT2 GNLY GOLT1A GPBAR1 GPC4 GPR132 GPR156 GPR162 GPR27 GRID1 GRIK1 GRIK3 GRIN2A GSTA3 GSTO2 GUCY1B1 GUCY2D GXYLT2 GZMA GZMB GZMH GZMK HAVCR2 HCLS1 HFE HK3 HKDC1 HLA-B HLA-C HLA-DMB HLA-DOA HLA-DOB HLA-DPA1 HLA-DPB1 HLA-DQA1 HLA-DQA2 HLA-DQB1 HLA-DQB2 HLA-DRA HLA-DRB1 HLA-DRB5 HLA-E HLA-F HNMT HOGA1 HPCA HPDL HPGD HPSE HPSE2 HSH2D HSPB8 HTATIP2 HTN1 HTR2B HTRA1 HTRA3 HYAL1 IDO1 IGFBP2 IGSF21 IKZF1 IKZF3 IL10RA IL12RB1 IL12RB2 IL15RA IL18 IL18BP IL2RA IL2RB IL2RG IL32 IL4I1 IMPA1 INA INPP5J IRF1 IRF6 IRF8 IRF9 IRS4 IRX1 ISG20 ISM1 ITGA10 ITGA4 ITGA5 ITGAL ITGAX ITGB8 ITIH6 ITPR2 JAKMIP1 JAML JCAD JPH1 KATNAL2 KCNH2 KCNK1 KCNK2 KCNQ2 KCNV2 KCTD17 KDF1 KDR KIAA1549L KIF17 KIF5C KIF6 KIT KLC3 KLHDC7B KLHL38 KLK13 LAG3 LAMA1 LAMP5 LAPTM5 LAYN LCE2A LCK LCP1 LCP2 LEFTY2 LGI4 LHFPL6 LIF LILRA4 LILRB1 LILRB2 LIMS2 LINGO2 LMCD1 LMO3 LNP1 LOXL4 LRP12 LRP8 LRRC4 LRRCC1 LRRN1 LRRN3 LST1 LTB LTF LY6K LY96 LYZ MAG MAL2 MAMSTR MANEAL MAP10 MAP1A MAP1B MAP1LC3C MAPK12 MATK MCF2 MDGA1 ME1 MEGF10 MFSD2A MGAT3 MGLL MGST1 MID1 MLC1 MLIP MMP1 MMP12 MMP25 MMP9 MNDA MOXD1 MPEG1 MPPED2 MPZ MPZL2 MRAP MRC2 MRPL13 MS4A6A MS4A7 MSC MSX1 MTCL1 MTDH MTUS1 MYCN MYEOV MYO1G MYO5B MYOM1 MZB1 NCAM1 NCKAP1L NCKAP5 NDRG4 NEK11 NELL2 NEXN NFASC NFATC2 NFIA NINJ2 NIPAL4 NIPSNAP3B NKG7 NKX2-4 NLRC5 NOSTRIN NPAS1 NPTX1 NQO1 NR2E3 NR6A1 NSG2 NT5E NTN1 NTNG1 NTNG2 NXPH3 NXPH4 OLIG1 OMG OR2W3 OTULINL P2RY6 P3H2 PACSIN1 PADI1 PAEP PAK3 PALMD PANX2 PAPSS2 PARP8 PARVG PATL2 PCDHB16 PCDHB2 PCDHGA12 PCED1B PCP4L1 PCSK1 PDCD1 PDE3A PDE4B PDK4 PDLIM4 PFKP PGCKA1 PGGHG PHF24 PHLDA2 PHTF1 PIK3AP1 PIK3C2A PIK3R3 PKIA PLA2R1 PLAAT1 PLAAT4 PLCH2 PLEK PLEKHA1 PLEKHG4 PLEKHG4B PLN PLXDC1 PLXDC2 PLXNB1 POLA1 POMC PON3 POSTN POU2AF1 PPM1E PPM1K PPP1R3B PPP1R3C PPP2R2B PRDM1 PRDM8 PRF1 PRKCA PRKDC PRR5L PRRT2 PRRT4 PRRX1 PSD2 PSG4 PSMB8 PSMB9 PSTPIP1 PTGER4 PTGS1 PTP4A3 PTPN6 PTPN7 PTPRC PTPRE PTPRN PXDN RAB31 RAB7B RAC2 RAPGEF3 RASAL3 RASGRF1 RASGRP1 RASGRP2 RASL11B RASSF5 RCSD1 RDH10 RDH12 REEP1 REEP2 RHBDL3 RHCG RHOU RIDA RIMS2 RNASE6 RNF125 RNF208 RNF43 ROBO1 ROM1 ROPN1 ROPN1B RORB RORC RP1 RRM2B S100A3 S100A4 S1PR4 SAMSN1 SAP30 SASH3 SATB1 SBSPON SCG2 SCG3 SCIMP SCX SDC2 SDK2 SDS SEC14L2 SEC24D SECTM1 SEL1L3 SELL SEMA3C SERPINB9 SERPINE1 SETBP1 SH2D1A SH2D5 SH3GL2 SHC4 SHE SIGLEC10 SIGLEC14 SIPA1L2 SIRPG SIT1 SKAP1 SLA SLA2 SLAMF6 SLAMF8 SLC16A6 SLC16A8 SLC17A9 SLC19A3 SLC1A1 SLC25A38 SLC2A3 SLC38A3 SLC38A5 SLC38A8 SLC3A1 SLC46A3 SLC6A1 SLC9A3 SLCO3A1 SLCO5A1 SLIT1 SLIT3 SLITRK2 SMAD9 SMIM10L2A SMIM10L2B SMPDL3B SNCG SNX20 SOCS2 SOCS3 SORBS2 SORCS1 SORL1 SOSTDC1 SOX15 SOX5 SPAG1 SPARCL1 SPN SPOCK1 SPOCK2 SPON1 SPON2 SPP1 SPX SQLE SSUH2 SSX1 SSX5 ST8SIA4 STAT1 STC2 STEAP1B STK17B STOM STUM SUGCT SULF1 SULF2 SULT1A1 SYNJ2 SYNPR SYP SYT11 TAF2 TAGAP TAP1 TAPBPL TBC1D10C TCEAL7 TCN1 TDRD10 TEKT3 TENT5C TFAP2A TFPI2 TGFB2 TGFBI THBS2 TIGIT TIPE2 TLCD1 TLR1 TMEM119 TMEM132D TMEM150B TMEM178A TMEM200B TMEM225B TMEM255A TMT1B TNC TNFAIP2 TNFAIP8 TNFRSF10C TNFRSF18 TNFRSF19 TNFRSF1B TNFRSF4 TNFRSF9 TNFSF10 TNFSF13B TNNI3 TOX TOX2 TPD52 TRABD2A TRIB1 TRIL TRIM51 TRIM9 TRPM2 TRPM8 TRPV2 TSGA10IP TSPAN8 TWIST1 TYMP UBASH3A UBD UCHL1 VAV1 VCAM1 VCAN VDR VGF VTN WARS1 WAS WASHC5 WNK4 XCL2 YJEFN3 ZAP70 ZDHHC11B ZDHHC15 ZDHHC19 ZEB1 ZNF135 ZNF229 ZNF391 ZNF415 ZNF454 ZNF467 ZNF560 ZNF667 ZNF835 ZNF883
Column: pone.0255293.s002.xls-uniCox-id; pone.0255293.s001.xls-diff-gene
Caption: screened out from the 860 differential genes by using the univariate Cox regression analysis (**S2 Table**)  Univariate Cox analysis of 860 DEGs.(XLS)  Click here for additional data file

Paper: PMC8351993
